Source: Rummagene, which extracts columns of genes from supplementary tables. Genes are given as human symbols even where the study used another organism, and not in the table's order.

Genes (16): ACTC1 ANKRD1 CSRP3 LDB3 MYBPC3 MYH6 MYH7 MYL2 MYL3 MYOZ2 OBSCN TCAP TNNC1 TNNT2 TPM1 TTN
Column: v1.xml-Table_1-Gene

Paper: PMC2756576
